Gene lists read by software from the paper's tables and supplementary files (Rummagene). Names were converted to human gene symbols, whatever the organism studied; row order is not kept.

Genes (701): KCTD5, NDUFAB1, ECI1, FAM162A, TMEM219, HEBP2, RITA1, DRAP1, COA8, PGAM4, UBE2T, ZNF768, NDUFC2, MLF2, MRPL24, ORMDL2, PUF60, SLC50A1, PSMB4, PSMD7, GARIN2, GADD45GIP1, MORF4L2, COPS6, SSBP1, PPIAL4C, CCT4, MZT2B, FTH1, PSMD4, SLAMF9, BCL7B, NDUFA11, ZNF598, LOXL2, PMM2, NUF2, TRMT112, CARHSP1, MCRIP2, ARF5, NABP2, RPUSD1, NTMT1, RAB5IF, TXNRD1, MAZ, CENPH, CDCA8, DPY30, SMIM12, HSD3B7, APEX2, CMSS1, ORC1, TUBB3, SLC2A1, CCL26, ERI3, SH3GL1, ADSS1, BRI3BP, EBP, COX17, STC1, TACO1, SLC61A1, TALDO1, SNRNP25, MPG, STOML2, RUVBL2, ARF1, ATAD3A, TMEM223, ATP5MC2, EGLN3, PDAP1, CARD19, STIP1, PSMA7, SPC25, NHP2, SPDL1, MTHFD2, MSRB1, UMPS, PLEK2, TRAIP, CDCA4, FADD, NSMCE1, PSMC2, TXN, STUB1, OSGIN1, ABCF3, BANF1, MRPL47, CHCHD3, TPI1, ATP5ME, PPIH, PSME2, COPE, ENO1, RECQL4, NDUFA9, NDUFB10, LRP8, ZNRD2, CDC34, ARL6IP1, B3GNT4, TMEM186, TIMM8A, MRPL21, FARSA, TUBA1B, SUV39H1, CKS1B, NDUFA8, CDK1, SQSTM1, LIPK, VDAC1, DCTN2, GEMIN6, TIMM10, GMPPA, NAA10, PPME1, DAD1, GINS3, SRXN1, MC1R, BCKDK, ARPC1B, CCNA2, DDX39A, IGFBP3, ECE2, S100A9, PQBP1, NOC2L, HSPE1, MRPL28, MRPL53, TACC3, GSTZ1, MT1X, SRPRB, MRPL17, EIF5AL1, MIX23, PPP1R3G, SRM, PFDN2, EIF4EBP1, CCNB2, MRPL9, RFC2, PLK1, KCMF1, UBE2C, ERO1A, TOMM40, KIF2C, ZP3, BLOC1S4, MTFR2, POLE4, AURKB, KISS1R, ATP5MC3, RPL39L, PLOD2, BRIX1, SCNM1, PTTG1, MLST8, EME1, PHB1, PSMD9, BNIP1, SEC61G, SF3B5, RPP25, BIRC5, MRPS22, H2AJ, GOT2, BOLA3, TMSB10, LDHA, ATOX1, PANX2, PSMD12, ETFB, CIAO2B, RDM1, ALDOC, MRPL37, B4GALT7, AK4, FGF11, HSD17B10, RNPS1, B4GALT2, NPM1, TEDC2, RAN, PYM1, NME1, TRAP1, COX6B1, CCDC86, CDC25C, SNRPA, GRPEL1, SLIRP, LCMT1, SRA1, ATIC, POLD4, KARS1, CBX4, AKR1B15, EMG1, YWHAG, BRMS1, EIF3B, KIF22, SIGMAR1, NDUFA12, MTX1, POLR2H, BUD23, H2AZ1, ZNF593, MRPL52, HMMR, ASF1B, GPI, CHCHD2, SNF8, NDUFB11, MRPL58, PSMB1, SNRPF, CYREN, ZNF668, CYC1, RNF187, HMBS, ATP6V1F, FUCA2, DNTTIP1, TMED9, CSNK2B, ATP5PD, ADRM1, SLC16A3, MRPL13, UQCRC1, FAHD1, PTRH2, RNF181, TSFM, PUS1, PFKP, PRELID1, DDX41, MCM2, NOC4L, CDT1, G6PD, TUBA1C, NDUFC1, COASY, RUMY2, PAGR1, HHIPL2, SGTA, PPP4C, RAD23A, OLA1, PGD, MIF, POLDIP2, DGUOK, PTGES3, LSM4, PSMB7, NUDT22, NIT2, PSMD2, ORC6, PARL, CHMP1A, NDRG1, BCAN, LRRC42, P4HA1, NEDD8, RCC1L, PSMA6, ATP6V0C, PPIA, CDC6, MRPL2, EIF4H, TRAF7, RRP1, MRPS15, MICOS13, HSPD1, TNFRSF12A, SEC61A1, POLR2J, CCT7, TPRKB, PTPRN, AP1S1, SYNGR4, PARK7, IDH3G, HGS, RANBP1, AUNIP, ACTG1, PA2G4, COX7B, PGAM5, NIP7, THOP1, NSUN5, RNF126, PAICS, CDIPT, GFER, SLC25A10, PSMB3, PSMD3, VKORC1, CBX8, YDJC, PNP, SAC3D1, MRPL12, CNPY2, CHCHD10, PLIN3, NOB1, MRPL55, CCNB1, ZNF622, CENPA, CINP, ZDHHC12, RARS1, STAMBP, MRPL22, AP2S1, POP7, DECR2, F12, DIABLO, UBL4A, PRDX2, HSF1, STC2, CDC45, NUTF2, PFDN6, MND1, NDUFB3, OIP5, COX6A1, COPZ1, YIPF2, FLAD1, CDK16, GUK1, SNRPG, COQ9, UQCRQ, PGAM1, CTSV, TRAPPC5, HNRNPC, EFNA3, PSMB2, SEM1, POLR3K, DDX49, SPP1, UBC, EIF2B1, TIGD5, MRPS34, NCBP2AS2, MYBL2, BOLA2, PRICKLE3, AVEN, THOC6, SLC52A2, ELOB, DUSP23, NEIL3, COA4, ZC3HC1, PPP1R35, CDKN3, MDH2, GALK1, TFG, TBC1D10B, RPS2, TTC4, TIMMDC1, B3GAT3, SOD1, HJURP, MRGBP, TARBP2, FEN1, DDX56, GALE, EIF6, FTSJ1, MRPS17, CFL1, MRPL18, RRP9, METTL1, EIF3I, WDR53, CISD2, STX4, MRPL51, LMAN2, NDUFB4, MYDGF, NDUFS8, DYNLL1, SLX9, PGK1, CCDC124, VPS25, SPAG4, TUBG1, USP5, PLP2, CD2BP2, PSMC3, AURKAIP1, CDK5, EEF2KMT, SIVA1, RAD54L, DTYMK, RPA3, UBE2I, APRT, PKMYT1, ABCF2, MRPS12, COX5B, PPP1R14B, TAF10, PPP1CA, ATG101, PSMD14, CSTB, NME4, CYCS, MXD3, ATP5MJ, SDHB, MRPL11, SNRPA1, MRPS30, THOC3, SEMA4B, CENPW, BZW1, PSMC1, PPM1G, WDR74, CKS2, LYPD3, SKA3, EXO1, SMUG1, COA6, NOL3, ROMO1, FKBP4, TMUB1, BUD31, EIF5A, UBE2S, CIB1, PRR7, YKT6, RPN1, ATXN2L, UQCC3, NUP37, PRC1, RCC1, MAD2L1, EMC8, AHSA1, PREB, GAPDH, TMEM53, FBXL19, PSMG3, AGTRAP, DNAJA3, LAGE3, ADM, ANGPTL4, HPRT1, GSS, EBNA1BP2, PKM, MYL6, AIMP2, PGP, SFXN1, HAX1, TUFM, NME2, UBE2M, NUDT1, ALG3, DARS1, CCT5, GLA, PDCD6, ESPL1, B4GALNT1, TK1, TROAP, MRPL36, TSR3, TLCD3B, UBE2F, NEK2, NCAPG, TRPT1, TBL2, FARSB, PYGL, NDUFS6, POC1A, MTFP1, SIRT6, GINS2, SHCBP1, PYCR3, CTU2, PAM16, SLC25A39, DDOST, HNRNPAB, SFN, PIMREG, ARPC1A, RHOV, PCGF1, EIF4A3, SEC13, BSG, TIMM17B, ZFPL1, SHMT2, BCL7C, LYAR, RPL26L1, SDSL, ANAPC11, RUMY4, DCTPP1, HCFC1R1, CDC20, NOP16, YIF1A, MRPS24, ALYREF, VDAC2, TBL3, ZWINT, PDF, SPNS1, ELOC, MAD2L2, CCNQ, POLD2, AUP1, NSDHL, CMC2, TEDC1, UTP11, NUDC, TMEM208, P4HB, CDCA5, PDZD11, COX4I1, METTL26, KIAA2013, FASTKD4, S100A11, ATP5F1B, POLA2, HTATIP2, NMRAL1, PSMB6, RHOC, PSMC4, CCT3, NDUFA13, STYXL1, PRDX1, RUVBL1, AP2M1, SRSF9, KIF20A, POMP, PUSL1, ATP5MF, SNRPC, MRPL3, RAD51, COX8A, CENPN, TUBA4A, CENPX, METTL5, RRM2, DDIT4, TSKU, NDUFB7, GPS1, RNF40, ZNHIT1, RCCD1, ARL6IP4, GLRX2, PCLAF, SEC61B, NUBP2, VPS33A, EXOSC4, TRIAP1, RFC4, MZT2A, MRPS11, MRPS7, EIPR1, PSMA2, IMP4, ZFAND2A, RNASEH2A, COPG1, LONP1, H2AX, KIF4A, PSENEN, GNB2, PPIAL4G, MCRS1, PSMB5, KNOP1, HILPDA, CEP20, CDCA3, PSMA5, INO80E, HSPB1, CENPM, MYL6B, NUDCD2, RNF7, PFKFB4, KCTD13, EMC9, SLC3A2, RPF2, ARPC3, MRTO4, SPHK1, TIMM44, JMJD4, E2F4, SWI5
Column: aging-14-204010-s002.xlsx-ALDOA_correlated_molecules-Supplementary_Table_1_Genes_correlated_to_ALDOA_and_FBP1_expression_of_LUAD_in_the_TCGA_PanCancer_Atlas_dataset
Caption: ±0.3 Spearman's correlation were analyzed by Venn diagram (Supplementary Figures 6A, 6B, 7A, 7B) (**Supplementary Tables 1**)

Genes (711): MASTL, TNPO1, CLGN, CEBPZ, PSMD1, UNG, PCNA, RFC5, BRCA2, ADNP, HOXD13, POLR1A, MIX23, RUMY2, KNL1, CDKN3, KIAA1549, SPC25, CTSV, RIF1, CHORDC1, URB2, RECQL, CAND1, ECT2, CAD, SNRNP200, PFDN4, NUSAP1, ZRANB3, TMEM185B, RAD54L, KNTC1, SCML2, TLK1, RAD54B, CEP76, RBL1, NEMP1, SAE1, IGF2BP1, PKN2, PSMC4, CENPF, PPP3R1, SFPQ, TTI1, MRPL42, SKA3, CDCA5, HMGA1, PGAM5, DCUN1D5, RCN2, STC2, ZW10, CKAP4, TESMIN, MPHOSPH6, MCM10, PAWR, MRPL47, SHCBP1, DEPDC1B, FANCI, GTF3C2, SPC24, FIGN, TRIM28, MESD, AUNIP, ZNF697, MYO19, GMEB1, GMPS, MZT1, PNPT1, RBM28, STAG1, CCNA2, UBE2C, ARHGAP11B, RSRC1, STXBP5, E2F6, NAB1, AGFG1, CCDC138, TFCP2, NUP153, PSRC1, NRDC, NABP2, RAD51AP1, RANBP1, TTPAL, DDIAS, KIF18B, KHDRBS1, POPDC3, PDIA4, SP9, CCDC150, CKAP2L, LSM14A, MGME1, RFC4, NOP56, PRKDC, SMC6, SLC35E3, DCAF17, DDX18, PREB, SPATS2, HOXD10, CCT4, MYBL2, CHAF1B, SMOX, AURKB, U2SURP, SSX2IP, AURKA, BRI3BP, DNMT3B, KIF20A, ABCE1, ITGB1, YES1, ERLIN1, KNSTRN, XRN2, TAF1A, TBCCD1, CABYR, AAGAB, MIS18A, KCTD3, RAB10, ZWINT, RAN, CRY1, TSN, LIN28B, POLE2, CRNKL1, CIB2, CIP2A, DDX21, SLC33A1, BRIP1, RUVBL1, CENPN, MTMR2, NUF2, NMD3, TOP2A, RFWD3, MMS22L, PSMG1, MCM6, NOLC1, TSLIG3B, UTP20, PDIA6, KIF23, IGF2BP3, GABRQ, STEAP1B, BIRC5, CKAP2, ARHGAP11A, DNAJC10, SMC2, TMEM237, KIFC1, ZC3H8, HMGXB4, SMC3, CDT1, DSP, KIF14, GTF2H3, UGGT1, EIF3J, KIF3C, CCT2, KIF15, RAB3B, KIF2C, PSME3, PDK1, PUS7L, DCLRE1A, SELENOI, PNO1, CDC25C, ABCF1, XPOT, PRC1, LARP6, SLC2A1, CHEK1, LMNB2, SLC38A1, ERCC6L, GPN1, PFN2, HNRNPR, DEPDC1, ACTL6A, TTK, CDCA4, SLC38A2, DNMT3A, FBXO45, CCNB2, NDC80, HOXD11, KPNA2, PGM3, ERGIC2, UBXN2A, KLHL42, HBS1L, SASS6, SH2D5, KPNA4, CDH24, HSP90B1, DPM1, LCLAT1, XPO5, PDE10A, CMSS1, ESCO2, SPDL1, PBK, ZNF146, GANAB, SNRPB, GGH, SNRPD1, CDCA3, H2BC17, CEP97, ANAPC7, LRPPRC, LMNB1, CDK2, PSME4, RACGAP1, YY1, RPE, CTPS1, DTYMK, TRIP12, ASPM, BYSL, LRRC42, EIF2S1, PRMT1, SPANXA2, GSK3B, RPL7L1, GBX2, ADAM17, STC1, E2F7, SSB, SKP2, TIPIN, CPSF2, CNOT9, NRAS, CSNK2A1, TRIP13, TOPBP1, INCENP, IMMT, PARPBP, G2E3, ZFP64, OIP5, SGO1, TAF2, PPP2R1B, NUDCD1, DIP2B, LSG1, PLK4, MCM2, OTX1, INHA, CDC5L, FAM222A, NEK2, CSE1L, RPAP3, TRA2B, NUP155, TMEM14A, MFN1, FEN1, CCNE1, SMARCD1, PSMB5, TTL, CDC27, E2F8, DNA2, SPAG5, RTTN, DNAJC14, PRKAA2, BLM, PLOD2, PLEKHH1, MAPRE1, MIB1, SMIM13, HSF2BP, ZNF367, SUPT16H, ATAD5, PSMD2, TMPO, GCLC, NEIL3, CENPH, NCAPH, DBF4, PLK1, NAA25, FXR1, TMEM117, ATP2B1, EXTL2, FBXO5, NUP37, SLC7A5, XRCC5, HSPD1, VRK2, NOP58, CDCA2, SSR1, USP14, NAE1, LEO1, HEATR1, ZNF639, DNAJB11, INHBE, KIF11, HAT1, FAAP24, MTIF2, TPX2, CALU, TWF1, H3C2, FOXD1, UBXN4, CENPE, FAM131C, EIF4A3, BRCA1, DRP2, HMMR, ARTN, FANCM, DENR, CENPU, PPT2, TRMT61B, SLC7A1, WDR12, SLC30A6, PHF6, JARID2, EXO1, MARK1, CENPL, DSCC1, PRTFDC1, POLQ, METTL8, DDX52, TACC3, PPP1CC, INA, PIF1, SMO, BUB1B, GINS4, PRIM1, SLC5A6, CKS1B, USP1, CENPI, TRMT6, AGMAT, DKC1, E2F3, YWHAQ, LIN9, MRPL30, GFM1, ARL5B, ATP13A3, COA7, SUDS3, ASB1, TARS1, FARSB, CENPK, MCM7, FUBP1, AKIRIN1, CWC22, PCSK1, HASPIN, DDOST, TDG, ADIPOR2, EHBP1, CDC25A, UBE2T, CENPO, RPN2, KIF20B, DONSON, GAL, MKI67, ZWILCH, XRCC2, SKA1, C1QL4, ORC6, PAPOLA, AGPAT5, PSMC3IP, UCK2, MKKS, GTSE1, SACK1D, SINHCAF, FANCD2, MMADHC, SRGAP1, GTF3C3, NOCT, TET1, ANLN, ZFP69B, NCAPG2, NCAPD2, SLC39A14, CEBPG, BARD1, BAG2, GPC6, NAA50, SELENOV, MTBP, FANCB, PSMD12, GMNN, RFC3, MFSD2B, SART3, IPO8, KPNB1, WDCP, AGO3, NUP205, NOL10, LYPD3, NCAPD3, PRPF40A, LZIC, PHGDH, GAST, VTA1, DSN1, PSMD11, KDM1A, COPS8, CDC6, POP1, DEK, MAPK8, PDHX, GINS1, U2AF2, CDC7, STRAP, PPM1G, WDR75, WDR62, BCL2L10, UHRF1, PRMT5, CEP89, ADA, UCN2, MAD2L1, PTPRN, GCN1, MCM4, CTDSPL2, SERBP1, HSP90AA1, GINS2, WDR43, MTFR2, TDP1, PDCD5, NFXL1, KIF3B, KIF4B, TPRKB, CCDC77, SENP1, GINS3, ORC1, B4GALT4, BUB1, DNM1L, EMC1, ORC2, PWP1, TMTC3, UBE2E3, CDC20, NEDD1, CUL2, SEPHS1, DLGAP5, RUMY4, TICRR, DNAJC9, PAK1IP1, NDUFS1, ZNF770, B3GALNT2, TUBB, SRPK1, MELK, KCMF1, FANCG, EIF2S2, ZNF384, PCLAF, CCT6A, UBE2G1, PPIL1, KPNA1, VRK1, POFUT1, TSR1, GABPB1, ATF1, EEF1E1, MAGEA1, CHEK2, SERPINB5, OLA1, SLC6A17, INTS13, LMAN1, PRR11, MTHFD2, SNRPA1, CPSF3, TCP1, B4GALT6, MCM8, DDX1, FOXM1, SSRP1, ESF1, DDX47, CPA4, DHX33, UBA2, SPECC1, ZNF473, HSPA13, STMN1, CKAP5, CENPA, HELLS, SMNDC1, BASP1, SLC7A11, CDK8, TAF11, PIMREG, CDC45, MSH6, RNGTT, POLR3F, WDR76, TIMCC, CSNK2A3, FEM1B, ENTPD7, FANCA, NDC1, EDC3, MEST, USP10, FAM111B, EGLN3, DIAPH3, SKIL, TYMS, RAE1, USP37, ATAD2, DHX36, ESPL1, CCDC34, KIF18A, MSI2, MCM3, ZNF286A, WDHD1, MAPK6, ANAPC1, SAMD4B, NIF3L1, BMAL2, BORA, CDK1, ARL6IP6, HDAC2, NAA15, TFAM, CDCA8, RRM2, MSH2, CENPW, SLC39A6, PTGES3, RNASEH1, STIL, DTL, RRM1, ZC3H15, GEN1, AFG2A, LEMD3, RIOK1, CLSPN, CEP55, DHX57, E2F2, CCNB1, ZNF8, LRP12, R3HDM1, TFG, DCUN1D1, SUV39H2, RBM12, RUMY1, SUZ12, MRPL35, PSMD14, MOB4, XPO1, TROAP, DHX9, IL11, SBNO1, GTPBP4, KIF4A, PPAT, ATP2A2, EZH2, MPHOSPH9, PTPN11, NCAPG, PACC1, DNAJB4, WBP11, MAP4K4, IPO5, CBX2, GNPNAT1, GNG4, MLLT11, ALG10, SAAL1, ZNF260, UBE2S, RAD51, HJURP, OPA1, TBC1D31, BUB3, SGO2, ADAMTS20, TIMELESS, NUP107, KRR1, DHX37
Column: aging-14-204010-s002.xlsx-FBP1_correlated_molecules-Supplementary_Table_1
Caption: ±0.3 Spearman's correlation were analyzed by Venn diagram (Supplementary Figures 6A, 6B, 7A, 7B) (**Supplementary Tables 1**)

Genes (102): RANBP1, CDCA5, PSMB5, CDC45, HSPD1, NEK2, TFG, RUMY2, CCNA2, TACC3, PREB, CKS1B, PLK1, CDCA8, PTPRN, UBE2C, CDK1, CTSV, NEIL3, RUMY4, PLOD2, GINS2, KIF4A, TPRKB, PCLAF, UBE2S, SPDL1, RRM2, ZWINT, BRI3BP, PTGES3, UBE2T, STC2, SHCBP1, CDCA3, DTYMK, NUP37, FARSB, PSMD12, RAD51, AUNIP, HMMR, KIF20A, PSMD2, RFC4, RAN, CENPH, FEN1, MRPL47, PRC1, AURKB, GINS3, CENPN, CCT4, KCMF1, ESPL1, STC1, OIP5, SKA3, CDC20, ORC6, KIF2C, ORC1, OLA1, LYPD3, TROAP, SNRPA1, CENPA, RAD54L, EGLN3, CDC25C, CDC6, BIRC5, NUF2, MTFR2, MCM2, DDOST, SPC25, MIX23, EXO1, EIF4A3, SLC2A1, MAD2L1, PSMC4, CENPW, CMSS1, PPM1G, PIMREG, PSMD14, NCAPG, MTHFD2, HJURP, LRRC42, RUVBL1, CCNB2, MYBL2, CDKN3, CCNB1, CDCA4, PGAM5, NABP2, CDT1
Column: aging-14-204010-s002.xlsx-Venn_Diagram-Supplementary_Table_1
Caption: ±0.3 Spearman's correlation were analyzed by Venn diagram (Supplementary Figures 6A, 6B, 7A, 7B) (**Supplementary Tables 1**)

Genes (14): ZBTB17, E2F2, CDKN2A, FOXM1, E2F3, MYBL2, CBX3, E2F4, E2F1, TCF3, SPI1, HDAC1, MITF, HSF1
Column: aging-14-204010-s009.xlsx-LIHC_ALDOA-Supplementary_Table_9
Caption: that were correlated with ALDOA or FBP1 in both LUAD and LIHC (Figure 5B) (**Supplementary Table 9**)

Genes (16): TCF3, E2F3, FOXM1, E2F5, MYBL2, E2F2, E2F7, E2F1, E2F4, GON4L, CBX3, CBX4, HSF2, BRCA1, NFYA, HSF1
Column: aging-14-204010-s009.xlsx-LIHC_FBP1-Supplementary_Table_9
Caption: that were correlated with ALDOA or FBP1 in both LUAD and LIHC (Figure 5B) (**Supplementary Table 9**)

Genes (8): MYBL2, E2F1, HSF1, FOXM1, CBX3, CBX4, E2F2, E2F4
Column: aging-14-204010-s009.xlsx-LUAD_ALDOA-Supplementary_Table_9_Upstream_regulators_correlated_and_overlapped_to_ALDOA_and_FBP1_expression_in_the_LIHC_and_LUAD
Caption: that were correlated with ALDOA or FBP1 in both LUAD and LIHC (Figure 5B) (**Supplementary Table 9**)

Genes (14): BRCA1, TCF3, E2F7, NFYA, E2F1, MYBL2, FOXM1, E2F3, HDAC1, YY1, RBL1, RRP1B, E2F2, CBX3
Column: aging-14-204010-s009.xlsx-LUAD_FBP1-Supplementary_Table_9
Caption: that were correlated with ALDOA or FBP1 in both LUAD and LIHC (Figure 5B) (**Supplementary Table 9**)

Genes (5): E2F2, MYBL2, FOXM1, CBX3, E2F1
Column: aging-14-204010-s009.xlsx-Venn_Diagram-Supplementary_Table_9
Caption: that were correlated with ALDOA or FBP1 in both LUAD and LIHC (Figure 5B) (**Supplementary Table 9**)

Genes (1833): FHOD1, POLR3K, MRPL47, POLR3D, NOMO3, AMPD3, RUVBL1, PSMB9, MCOLN2, TMCO4, TMC5, KIF4A, MAP1LC3B, CA9, LGALS1, CD86, PSMA1, EPDR1, COMTD1, SFPQ, RHBDF2, TIMM22, TOR4A, VPS37C, GPBAR1, APLP1, SOCS1, TONSL, DPM2, BICD1, PSCA, LRRC25, GLRX3, CLCNKA, HES4, TMEM50A, TMEM229B, VPS18, SCGB2A1, ASAP1, CHST4, PPAN, CDCA8, NME2, P3H4, GTPBP4, OSBPL10, TAF6, PGAP6, GLTP, GAGE12J, ATP5MC3, ADAP2, SPSB2, ARHGEF16, PLAUR, PDZD11, CFAP45, MEIS3, EPB41L3, SFXN3, CYP2S1, GBGT1, CENPW, NXT1, TMSB10, UBE2I, ULBP1, TNFSF13B, COL22A1, PHEX, CORO1C, MED22, PLTP, SLC7A1, PCED1B, CCDC74A, CARD14, SMARCD1, CHMP4B, PRXL2B, PPP6R1, C5AR1, CCR10, NKAIN1, QTGAL, CCDC74B, OLA1, NFAM1, CYTH2, CIMAP3, OPA3, MCEMP1, SLC9A1, CNFN, FAM110A, STAC3, HTR3A, PLEKHO1, DUOXA2, CCR3, SLC75A1, GNGT2, LRP8, PSMB4, IFNGR2, MSANTD3, ZNF580, MAZ, RIMBP3, EPO, TRAF2, ASPNAT, ZNF385A, FOXK2, NECAP2, RABEP2, CCZ1, CDK5R2, SPECC1, BRMS1, IL18, GLA, ABR, SLC25A19, ACTB, UBE2E2, LEFTY1, PTGFRN, MRPL17, UTP11, IQCE, CCRL2, FAM219A, GSK3A, RSPH1, SPNS1, STRA6, RABIF, CDKN2D, UNC119, CTLA4, IL2RG, SPIRE1, CYRIB, TSC22D4, ATG4D, CLEC2L, RDH13, YARS1, TACC3, WASF2, GPN2, MTFR2, CYBA, ELOVL1, CCDC136, GAGE12D, IFT52, RALY, PLEKHO2, CARMIL1, GAS7, ECEL1, MLLT3, RAP1GAP, PIGU, PLAU, CLEC5A, H2AX, N4BP3, PGLS, TRIM54, PNMA1, TMEM11, COX8A, ITGB8, PTPRO, LMNB2, S100A6, CDSN, LIMK1, CDH17, TNFSF12-TNFSF13, PSMD8, MYCBP, ISL2, NPTX1, MYLK2, ACTR1A, ZDHHC24, MMP14, JAK3, NKX2-8, ADAM15, IST1, DRC1, GTF3C6, CNOT3, CDT1, MARCKSL1, LY96, NANS, PYCARD, FHL3, B3GAT3, DUOX2, GDI1, ARHGAP22, TALDO1, CCT7, LUC7L, PRKD2, AP5Z1, NQO1, BIRC7, NUDT11, POMP, ZBTB17, ADGRB2, PRR13, SLC6A8, MPV17, TREM2, GSDMC, PUSL1, STK11IP, RNFT2, VCF1, DNAJB13, MAPRE1, HAGHL, VMO1, MMP12, CD58, SHCBP1, YKT6, G6PC3, RPS2, PLEKHB2, SERPINB6, FZD7, FLOT2, PPP1R14C, PTP4A2, ADAMTS14, ABHD12, XPNPEP1, GJC2, COX7A2, RRP12, EFNA5, LPAR2, PPIH, XPO6, RBX1, STARD3NL, PIM3, WSB2, MAP1S, DDOST, ALOX5AP, RNPS1, SRPX2, ATG7, HIGD2A, MLST8, BRIX1, TOMM34, GPI, HES2, UBALD2, CPXM1, QPCT, SPHK1, TGFB1, TELO2, PRELID3A, MVB12A, PHETA1, ATP6V1H, FAM81A, SH3BGRL3, NRG2, RCOR2, GPC2, HSF1, MTHFD2, SPATS2, DCTPP1, FBH1, CCT4, HSPBP1, RUMY2, YWHAH, ATP1A3, LIMCH1, BAX, EIF4EBP1, JOSD2, CAPN9, IFI27L2, RHBDL2, LAMP5, PPT1, HID1, GALNT7, BUD31, TMEM158, NDUFS8, APRT, LIF, SH3BP1, MAST2, PTGES2, NOL3, LHFPL5, PSME3IP1, CKLF, MISP, FIBCD1, TTYH3, PDCD2, RABL6, DPCD, NDUFS5, PUDP, CBFB, EZR, ANXA5, ASCL2, TUBA1B, MRPL52, CORO1A, CTSC, SYTL3, TMEM234, CTDNEP1, TLCD5, RUNX1, FOXF2, DAGLA, CHMP3, SOWAHD, TSPAN4, ELOB, RCC1, C1QA, EIPR1, SRSF12, FAM131C, VASP, ARHGAP1, MYBL2, TNIP2, LAMTOR1, RBM19, FAM124A, CERS1, IL21R, DHX37, DNER, SAGE1, UBE2L3, RSL1D1, CD300C, OXTR, CERCAM, TXNDC12, MAP1LC3B2, LGALS3BP, MCRS1, CAP1, SLCO4A1, MAPK3, HTRA3, MBOAT4, PLXDC1, GFUS, SLC1A5, MRPS34, CCT5, TNFRSF18, PRPH, APOO, CSF2RA, BLVRA, ACP3, KCNMB3, RTL8A, CYC1, PWWP2B, CC2D1B, HLA-A, PERM1, CKS1B, ADGRF4, ACOT7, ADA, TLCD3A, SLC35F6, PLB1, ACYP1, HAPLN3, SLC25A39, SFT2D1, MTCL2, ANO10, TBX19, TIMMDC1, PPIAL4G, PLP2, BLOC1S4, MUC1, CENPM, CLSTN1, PRMT2, SPI1, WIPF3, CCDC9, TMEM44, ASPHD1, SLC39A1, ASRGL1, ZNF446, ARPC3, ADAT3, TRIP13, CFAP300, PNKP, TUBG1, LGALS9C, BATF3, COPE, GBP2, GLIPR2, PACS1, CD151, ORAI2, CD300A, UGT1A10, ATP6V1E1, CD101, DPYSL4, GAP43, CCDC127, CBX3, ACTG1, ADAM12, PLXNA1, UNC45A, NPM1, FBRS, EEF1E1, TPCN1, GAGE4, TMEM132A, OTOF, RAB32, AGR2, TCAF2, PFKFB4, PLCD3, EPS8L1, LAIR1, KCNN4, PFDN1, JPT2, CHAF1B, CD300LB, PFKP, KISS1R, SLC38A5, SLC39A10, NCDN, ABCC1, GNPDA1, PITX2, ZYX, PRPF31, HDDC2, EPHX3, DHX34, RAD54L, METRNL, MED27, WNK2, UNC13D, FAM227A, FLNC, LY86, DBNDD2, GRK6, TM4SF19, DCUN1D5, PLXNA3, KXD1, RECQL4, SMPD2, C1QC, PHKG2, NABP2, TNFAIP6, HLA-DQB2, SLC22A15, SERPINH1, MAMSTR, GNA15, ATP13A1, BPIFA2, EDC4, POLR2G, MED8, RRAGD, NPRL3, WDR4, FLYWCH2, PCNX2, EIF2S2, CALB2, EIF3I, HVCN1, BAG3, SLC6A6, MIEN1, SEC61G, RGS10, TLDC2, PTPN7, BCAS4, YBX3, TRPC3, GPRIN1, FLYWCH1, NEU1, FIBP, DAZAP1, FXYD2, DFFA, BCAR1, FKBP10, LGALS9, COMMD8, TOMM5, ALPI, PMM2, SGSH, TAF10, PAGR1, TXNDC9, RAC2, RELB, DUSP5, TNFRSF11A, CDC42, GIPR, PAQR5, CAPNS1, PUM3, TESK1, CRYBB1, IL15RA, FUNDC1, RAB20, LAT2, ATG9B, LETM1, PRMT1, FCGR2A, CXCL5, MTFP1, B3GNT9, TUBA1C, JMJD6, KCTD17, LMTK3, RNASE6, MIF, CDK4, OSGIN2, DTNBP1, PITX1, CATSPER1, MAGED4, MANF, BCL3, VTCN1, EID3, ZG16B, PTHLH, ANKRD22, FA2H, PPP2R2C, IL27RA, TRPV2, ORC6, ITGAV, FPR1, CS, TIPE2, WNT10A, CD70, MYPOP, NIPSNAP2, PRELID1, UBXN11, ACTL8, SPACA6, SNCG, UBL4A, TIMM23, ANXA11, TCOF1, RAB42, RAB11FIP5, FCGBP, TSPO, HAVCR2, PSMC4, PRRX2, DRAM1, SYCE1L, SSR2, SLC37A2, RUNDC3A, ZDHHC13, DPH2, NCBP2, S100A3, TPM3, LDHA, VDAC2, THAP4, SYNGR2, PSMB10, GYS1, RHPN1, RUVBL2, APOBR, KCTD10, EGFL6, DUSP4, POLE4, PHF19, CHST11, TUBA1A, AURKB, TEDC1, KRT18, SLCO5A1, TNNT1, SHKBP1, SSNA1, PKD1L2, ADGRE2, SRM, SF3B4, IL2RA, LAMTOR4, PTPRE, TMEM40, TKT, F3, GNG5, ALDH3B2, USH1C, GPR84, RELT, HLA-DMA, GNL2, ZNF576, RPUSD1, CCT3, KTI12, IL4I1, HM13, ARPC1B, KCTD1, PIP4K2A, ICAM1, CARD19, DOK2, EFTUD2, TNFRSF21, TNFRSF4, TMEM201, RELL1, S100P, PSMD14, GPNMB, SELENOM, POLR2H, RHOG, CD74, CD80, UBE2S, OSM, UCK2, KIF3C, CSF1R, GRIN1, TAGLN2, MRPL9, CCNF, UQCRH, ADPRS, TTLL1, KCNK9, OAZ1, CLIC3, EPS8L3, DDX49, AMZ2, VSIG10L, MXRA8, ARMC9, SQSTM1, PPP1R15A, ARL14, TFF2, CDCA5, SARNP, CTSA, LPCAT1, SAE1, FABP3, PEDS1, KCNMB4, TNFAIP8, SMTNL2, CCL26, AP1M2, SLC4A3, EBI3, REEP4, MPZL1, LAGE3, CCND3, NRIP3, GPD1L, EGF, IL20RB, SLC2A6, MCUB, TIPIN, ZDHHC7, COX7C, SLC43A2, MFSD12, HDAC7, ALYREF, CD320, CACNB1, MAPK12, SNRPD2, ABCF2, TESC, SMARCD3, DENND3, ETV5, CIZ1, SLC35A4, BRI3BP, ANXA2, TMC6, FBLIM1, TRAIP, RPS6KA1, TNFRSF8, ZNF593, NOL12, SLC2A1, CANT1, TXNDC17, ATAD3A, CTTN, KLF16, RAD51, RASAL1, GAGE1, UBASH3B, PPME1, SAP30, ISY1, WDR54, TRIM16, PLEKHG2, PPP1CA, WDR62, HKDC1, POPDC3, RAB6B, DDX27, CATSPERZ, GDF1, ATP6V0E1, ARHGEF2, MRGBP, GYG1, HNRNPAB, TRIM46, SH2D2A, CD1A, ADGRE5, CALU, SLC4A2, ZNF860, DNM1, CKAP4, RAB10, CHCHD2, PPP1R18, CAPZB, ISG20, KCNK6, IL15, SPATA12, PBX4, PKIB, HOPX, NOP56, PPP2R1A, EIF3B, TPM4, IDH3G, SEMA4A, RNH1, CYSTM1, CD44, TEAD2, THOC6, FAAP24, MOB3A, ARPC2, CAPN10, ACOT9, FCHO1, CHI3L2, DRAM2, EME1, PILRA, KNOP1, NXPH4, CFD, ZNF296, UBE2M, KARS1, MFSD2B, ATXN2L, TOX, NUP43, PIGS, GNAZ, VPS4A, APCDD1L, SYK, RRP36, MICALL2, PGK1, TNFRSF10C, BAK1, TMEM91, RIPOR1, NRM, PTTG1, ENAH, ATP6V0D1, UBE2T, LSM10, RASA3, GGN, HSPA6, ITGAX, SNRPA, VMA21, CIDEC, P2RY6, TFAP2E, TLE3, ENO1, NCS1, SCIN, CREB3, CBR3, AKR1C3, PLK3, NME1, ITGB1BP1, GALNT12, GFER, NCF4, ME1, OTUB1, VAV1, EPS15L1, RIPK2, JPT1, YWHAB, IL17D, AURKA, ANKRD13D, MAP7D1, OBP2A, TIMM17B, TRAPPC4, BMAL2, AGRN, IMPDH1, PTP4A3, MFAP2, ATAD3B, PRAF2, PHLDA2, TMPRSS7, SLC38A1, PRNP, DDX39A, RIN1, FAP, FANCI, CHRDL2, GOLM1, UBE2J2, SIGLEC10, CACNA1G, KIF22, KRT79, NME3, NTRK1, GMIP, TRNAU1AP, EMILIN2, ATG3, CERS5, HSPA12A, MYL6, WNT10B, ASAH1, CHPF2, RHOC, TSPAN3, CENPP, SP140L, PDE4A, BEST3, TMEM51, EPN3, TLL2, CD177, DRC10, EFNA3, PLPP2, CCDC149, DKKL1, VEGFB, SLC35E4, SNRPB, TMEM74B, RABAC1, PFN1, BATF, IFITM2, PPM1G, BOLA3, HDAC1, GFPT2, ELF4, COX4I1, SYNGR3, PSMD2, HSBP1, USB1, SPATC1L, TSEN54, ATP5MF, SMS, PLA2G15, EFNB1, FBN2, RBCK1, SLC25A3, BCAN, PKM, SLC11A1, IKBKE, POF1B, SDC3, NDUFB3, UBE2C, HK3, CTHRC1, CCDC124, PDK3, RTCA, ANO4, HCAR3, TCN2, SIRT6, ZP3, CLCF1, IQGAP3, METTL1, SNRPD1, CD63, CHCHD3, AMD1, NAP1L4, GPSM3, LMNA, TMED3, CLTB, PDE6B, GRIN2D, TRIM28, RHOT2, BZW2, MLKL, COPZ1, GAD1, CASP4, MSC, BCL7C, SYNC, EIF5A, STX18, HMGA1, VCP, UCP2, NAP1L1, C3AR1, DGKG, STXBP2, TRAPPC1, UTP4, ARPC5L, PNCK, AIF1, SLC7A11, RFC2, ARHGAP17, SLC10A3, LRRC59, TRIP10, SYT13, SF3B5, MMP10, AP2S1, RAVER1, TEAD4, PTGES, DENND2D, ZNF205, MAP2K2, OAZ3, COTL1, ARMCX6, MTHFD1L, SERPINB1, DDA1, EMP3, LYL1, FOCAD, MAP1A, KLHL29, ITPR3, NABP1, CREB3L1, GNB1, UNC13A, BSG, HSPE1, TPBG, PAX8, FUBP1, PAM16, ZNF579, VSIG1, DNASE1, GALNS, CYBB, LILRB4, CLIC1, EPHB3, GPC4, MRTO4, KMT5A, CCDC137, SOX4, RNASET2, CA11, TRPM2, PYCR2, TPI1, SH2B2, TUBA4A, CTSV, UQCC3, HCFC1R1, CYREN, CFL1, ZCCHC17, RAB35, NTM, PGAM1, TMEM121B, LSP1, SRSF9, TUBB4B, KDELR1, CMTM3, DOK3, TCIRG1, SPINK13, RNF19B, RHOV, RILPL1, FZD2, FCGR1A, UCHL1, SEC61A1, AAK1, LPAR5, NR0B1, NFKBIE, SVBP, SCAMP3, GAL3ST4, IER5L, NR1H2, PRR14, ALPP, CARD9, PPFIA4, PTPN6, CEP55, RUSC1, NTMT1, DTYMK, TYROBP, SMARCA4, CORO6, AXIN1, RNF24, KIF2C, STX3, FBXL19, RNASE1, PHB1, URM1, NEFH, EIF3K, FTH1, RAB38, GNB3, MYL6B, TMEM164, PSMB8, ZBED2, ARL11, DIRAS2, ADAM28, AGTRAP, SELENOW, EFHD2, PPIAL4C, UTF1, SLC52A2, KLK1, WDR13, LEPROTL1, ARHGAP39, KCNK12, PSMC3IP, LST1, RAB31, POC5, DLL3, FLOT1, RGS20, ATP5MG, TARS1, NRSN2, P3H1, CDH15, CNTNAP1, FTSJ1, OBSCN, CPNE7, TRAF7, PGF, SAPCD2, RNF7, CSTB, SFN, NOMO1, SHC1, PES1, LDAF1, SLC16A3, PPP1R14B, TBC1D10B, COPS9, MILR1, PSMB2, LILRB3, MCU, TYRO3, DHDH, MAD2L1, LARP4B, FABP6, CCT6A, PIP5K1C, RCN1, FOXL1, CEP131, YARS2, CTXN1, RPP25, PPP1R14D, SLC52A1, NFE2L3, CLCN7, TINAG, CCNB1, HSPA4, GPX8, NIBAN2, KCNQ1, FAM177B, PSMA5, PLEKHM2, DPF1, FAM90A1, MICAL1, OSBPL7, KCNF1, CBX2, ALDH3B1, PELO, PNPLA1, SLC7A8, CDC6, PRKCD, SH2D5, MACROH2A1, MAPK13, MRPS12, CD24, POP7, EGLN3, TRPM4, TAX1BP3, MMP9, NCKAP5L, GABRD, VDAC1, CENPA, CILP2, FUS, CCT2, CHRNA5, CYBC1, FAM50A, ASF1B, GLIS2, CFAP184, DDN, CARD11, TIMM50, CAVIN3, DDIT3, NME4, VGF, PGP, EEF2KMT, NOC4L, ZC2HC1A, TMEM156, GALNT5, CDCP1, HLA-DMB, ATP13A2, GCNT3, FOXD1, ST6GALNAC4, PFDN2, TEX19, MX2, MIDN, FGF9, PTDSS2, SLC6A3, ANKS3, PKP3, TNFSF9, CD68, MED10, S100A11, EPRS1, RIT1, TPRN, TRAPPC2L, PARP8, VWA5A, RRAD, FERMT3, PIMREG, SULT1C2, SMAP1, PTMA, AP4M1, FMNL2, PHPT1, CHST12, PPP1R9B, DCTN2, DMWD, SLC4A11, PDLIM4, FAM81B, IFI30, MVP, PPP2R3A, SPA17, STX1A, RFXANK, UMODL1, MED7, AKIP1, NUDC, ATG101, LCMT1, RAP1B, ARPC4, B3GNT7, RHNO1, NHLRC4, TIGD5, RAB3IL1, NFATC1, FMNL1, CMTM7, BACE2, TOMM40, MICOS10, ADAM8, IL17B, PSMA7, PML, BABAM2, HSPB8, PSMD9, UQCRHL, CLTA, CYTH4, TRAPPC3, GPD2, SLC41A3, SF3A3, SIGLEC9, TSEN34, ATP6V0C, SPP1, ATP6V1F, LHFPL2, HSH2D, CHMP1A, BRSK1, NUDT1, B3GNT3, OTULINL, ILF2, ARF3, DCTN5, MTMR2, NUTF2, DMAC2, TEDC2, PAQR4, MITF, MAPKAPK2, EXOSC9, DGUOK, AKT1S1, ZNF213, FUCA2, BOLA2, DYNLL1, EMC8, NALF2, TMEM165, TTC39A, PSMG3, G6PD, VLDLR, CCDC22, SEMA4D, GIPC1, TRADD, SLC7A6, ZSWIM4, ITGAM, PSORS1C1, SPINT1, SRXN1, LOXL3, ATP6V0B, YBX1, GSTP1, RHOF, NTS, HRAS, UAP1L1, SMG9, BCL11A, CD300LF, MRPS23, LAMTOR5, TMEM147, CSF3R, TRAF5, CRYAB, ERI3, DRC11, GRAMD1A, PAEP, CACYBP, E2F3, KLC2, RAC1, FSCN1, INO80E, FCER1G, MMP1, C1QB, DRP2, TSLIG1, ALOX5, TRIM47, ITGB2, SMOX, LYPD1, GPR132, NT5C3A, METTL9, CLIC6, RBPJ, YIF1B, AUNIP, CDR2L, SEPTIN9, STX6, MRC2, GPR137B, ITPA, MYL4, EIF4A1, ELAPOR1, PSRC1, SLAMF8, SMYD5, PSMD7, DYNC2I2, GTF3C1, ASPHD2, CCDC88B, STK17A, PRR19, HK2, EVA1B, FKBP1A, GAPDH, SPOCD1, KCTD5, DBNL, NCF2, POP1, SCG2, NHSL3, RNF145, ETV4, MCM10, PKMYT1, RAN, OGFRL1, NCF1, KNDC1, SLC7A5, GPR35, ATRAID, VOPP1, LITAF, NAGK, ANO9, CDC25B, OSCAR, MATK, CD248, ATP5F1E, GRN, GULP1, ENO2, E2F2, GLG1, ATOSB, NTNG2, NUP93, PSENEN, CIP2A, NFKB2, DAB2, EPHX4, SLC35F2, PRDX1, PLAC1, YPEL4, UBE2Z, MPP3, NDUFAF4, GINS3, TUBB3, TMEM86A, KPNA2, DHRS13, PFDN4, PA2G4, SUPT5H, LRRC23, TFE3, RALA, VASH2, MINDY4, MNMIP1, BNIP1, MAFG, CAPG, BEST1, RNF148, TRNP1, DGKZ, BCAT1, LENG9, CACNB3, PIP4P2, DNAJC7, KREMEN2, YDJC, LSM8, KHDC1, TRAFD1, RAB5IF, ADRM1, OLFML2B, WARS1, NDRG3, H2AZ1, PDZD7, COPG1, SLC61A1, MPHOSPH6, HRK, NEIL3, TBXAS1, MMD, PACC1, PSMD13, TANGO2, ELOC, NME6, MAN1B1, RNASEK, CRIP1, KHDRBS1, HOMER3, IER3, LSM4, RBM45, TPM2, NUP62, C2CD4A, MARCKS, DNAJC6, WDR1, AATF, SELENON, SNRPA1, PAFAH1B3, SEL1L3, DNAJC18, NOP16, CDK16, NDOR1, MDFI, RASGEF1A, SCPEP1, IRF3, KIFC3, GIT1, CDC20, KY, NACC1, FAM241B, FAAP20, CCDC28B, S100A9, SMIM20, POP4, SRC, STMN1, COMMD9, ACD, B9D2, LBHD1, ATIC, DENND6B, YEATS2, NDUFAB1, ARNT2, B3GNT8, TSR3, SOAT1, CDC45, RRAS, COX5A, FHDC1, NT5C, COX7B, FSTL4, POLR2L, SNN, RCC2, NCAPG, MAF1, STK32C, CRABP2, TREM1, TK1, CFAP119, FXYD5, CDCA3, HMGXB3, CIAO2B, PLIN3, CD2BP2, ADORA3, LIMK2, UPP1, LYPLA2, TRIM6, RGS1, MACC1, CIAPIN1, EVC2, LAPTM5, KCND2, STIP1, BLOC1S3, B4GALNT1, DOK1, COA1, LLPH, PKIA, PTGS1, AKR1B1, STC2, PGD, PHC2, ARL2, MAP3K6, PCLAF, TSPAN15, HILPDA, DNAJB6, CCNE1, COL11A1, POSTN, SIPA1, ST6GALNAC5, STAB1, RAB33A, FUNDC2, RBM38, HAVCR1, ABI3, RGS19, CENPH, COL9A2, MUC12, U2AF2, TM4SF1, NRGN, ICAM4, S100A4, NANOS3, CIB2, CCNJL, DYNLRB1, LGALS3, SLC66A1, DNAJC5, DYNC1H1, BIRC5, DTX2, FXYD3, COX6B1, ADGRB1, GNB2, PPP4C, SLC25A6, P3H3, TMEM92, B3GNT4, PPP5C, TNNI2, STK39, HCK, RBM17, TPD52L2, CLIP2, RGS2, TFAP2C, SZRD1, PDCD6, AREG, SPINDOC, GALR2, FGD3, FOXE3, S100A2, COL1A1, BASP1, TMEM243, ACO2, COLGALT1, RTL8C, CORO1B, MTA2, TRIM11, CKS2, PHLDB1, DYNLT1, PDLIM7, TBCB, SERTAD3, MMP7, APEX2, ATP1B3, EDA, ASNS, ODC1, E2F4, WDR77, ORC1, RENBP, TWF2, CEP89, KLHDC8A, STX4, PLK1, YWHAZ, CYCS, GRAMD1B, CTRL, COXFA4L2, PIK3R6, TMEM120B, HPSE, TFF1, ARHGAP4, BCL2A1, COL16A1, CORO7, PRR7, NFATC4, HCAR2, ETV6, ZSCAN20, ACAN, PIP, STRN4, PDCL3, CCNQ, TUBB6, SGPP2, MYBPC3, SOX11, LRP12, PYGB, NPL, RHOQ, DCAF13, ZNF469, INTS8, NMB, KRT17, CAPZA1, PARVG, DLGAP4, RUBCNL, LRP10, SLC37A1, DPP3, SMCO2, FGF11, LPCAT4, KCNK3, SCNM1, ABCB9, NDUFA8, CENPO, ITGA3, SLC7A7, AKAP8L, INSL3, AACS, TIMP1, KIAA0930, CCDC43, EIF3CL, MBOAT7, TMEM163, DYNC1LI1, PPIA, NOVA1, MUC13, TAP1, ZNF668, DBN1, NBL1, MEAK7, MED15, IGLON5
Column: aging-14-204010-s006.xlsx-ALDOA_correlated_molecules-Supplementary_Table_5_Genes_correlated_to_ALDOA_and_FBP1_expression_of_LIHC_in_the_TCGA_Firehose_Legacy_dataset

Paper: PMC9037270 (part 1 of 3)
